Paper: PMC1867812
Source: Rummagene, which extracts columns of genes from supplementary tables. Genes are given as human symbols even where the study used another organism, and not in the table's order.

Column: 1748-7188-2-3.nxml--Partition_ID
Caption: are being used to identify the relative location of a motif in GSGS. Table **3**  Partitions along the primary sequence of GSGSF1F2F3F4F5F6F7
Genes (5): F7 F5 F3 F2 ATP5PF
